Paper: PMC10339871
Gene lists read by software from the paper's tables and supplementary files (Rummagene). Names were converted to human gene symbols, whatever the organism studied; row order is not kept.

Column: animals-13-02240.pdf-0-Gene_Name
Genes (6): CYP19A1, AMH, CTNNB1, DMRT1, FOXL2, RSPO1
